Source: Rummagene, which extracts columns of genes from supplementary tables. Genes are given as human symbols even where the study used another organism, and not in the table's order.

Genes (1590): GSN LRRC59 DMD RHOB TUBA3E CYB5R3 FAT2 RPL7A UBA1 ELMO2 APOO ABCE1 VWA1 PHYHIPL MTARC2 LIN7C MICOS13 EEF1A2 VEZT GPI NF1 VPS51 ETFDH ACOT9 STK39 GOLGB1 ATP2A3 MRPL12 LAMC1 CAND2 PGAM1 TPM1 AP1B1 IDH2 PODXL PAM GLG1 GMPS ALDH3A2 ALG5 ATP9A CAMKK2 AP3B2 PRDX5 MACROD1 ARL6IP5 KPNB1 MTX3 TDRKH PDHA1 ATP5MK MAP4 HSPA9 GLUL MDH2 PFKP HYOU1 ATP5F1D HIGD1B CCT5 CAMSAP2 NCAM2 SNRNP200 ROCK2 DNAJA1 RAB3C UPF1 GATD3 SV2A CASKIN1 DOCK9 GSTP1 BANF1 COPS3 RPS18 MAPK1 VAPA TPI1 SAMM50 PPP2R1A DHX9 ARL1 SLC25A3 CAP2 SPTBN2 RAP1A RPS6KA1 MATR3 SEC63 ITGA1 ABCF1 EXOC8 PDCD6 COL4A1 ARHGAP44 TAOK1 RPL27A SELENBP1 EXOC3 AIP LAMC3 PPP2R5D CPE TLN1 PTGR3 IGSF8 CBR1 LZTS3 NDUFA8 RANBP6 AK3 SNAP91 PDHB DHDH HSD17B10 MARK2 MACF1 DYNC1H1 NDRG4 VDAC3 ALDH7A1 NUP155 SLC25A12 PPIA KCNA2 DYNLL2 ATP5F1A NSF EHD3 DNAJA2 ERMP1 GNAO1 AP2A1 SEPTIN2 GRK2 GCDH COL7A1 AAK1 CAPZA1 ACTR3B PSMD2 SIK3 VPS4B TPPP TOP1 CNTN2 ACOT7 FSD1L BTBD1 HSD17B8 SLC20A2 ATP1B2 TUBB6 CD9 COX7C MPC2 NFASC CCT4 IFT122 MRPL10 AK4 FAABTP RPS7 SYT2 CKB CRAT MYDGF NOVA1 HNRNPC VWA8 RAB18 NMT1 H3C14 ALDH5A1 COL6A6 CPM CUL1 HNRNPH1 SUB1 CAPN10 PTPN11 KDM4B CLASP2 PSMD14 PTP4A1 SALL2 SGPL1 PABPC4 FKBP8 GDI1 SEZ6L OCLN ACADL SMAP2 VPS25 CYB5R1 EEF1A1 MYL9 DDX3X NDUFS2 AK1 TMOD2 SMC1A KARS1 SCCPDH TPPP3 OPA1 ARHGEF2 MRPL49 RPL12 PREB PPP3CA AFDN CCT3 CD59 TMED4 FBP1 UBE2L3 PTPA UBE3C PSMA7 MICU3 MTDH SYNGAP1 SPTB SORD S100A10 KRT10 STXBP1 MRPL50 SLC2A3 ALDOA ARMCX1 PSMD12 TIMM50 CTNNA3 CYLD HSPA12B CDH13 MAGI2 DDX17 ECI2 SLC4A10 AHSA1 RPL4 ATP6V1E1 TMEM43 RALA ANLN PCLO ATP2B2 TMSB4X UQCRC1 HSD17B12 SQOR CTSD ASPN UBE2V1 CSRP1 SLC25A5 STX1B HP1BP3 ACAA1 GNAQ SYNCRIP GDI2 NUBPL FBXO2 POR ANPEP HDGF WASF1 VAMP2 BGN H2AX GPM6A NPM1 DR1 IPO9 SEPHS1 CADPS ASTN2 H4C7 MTAP RMDN3 HOMER1 CAPN2 ELAVL3 IER3IP1 LDHB S100A14 PLCD3 PCBP2 CISD2 NOSTRIN ACOT4 VPS35 EPB41L1 PPP1R9B ATP5F1B ADD1 SPTBN4 ENDOD1 OMG ATP5MF NDUFB3 TMX2 CKMT1A PHYHIP SLC1A6 SFXN1 STAT3 PTPRZ1 MYH9 SCOC OLA1 CNTN1 PTBP1 LAP3 YWHAB COL4A5 SURF4 COX6B1 PPP1CC SEC61A2 LAMB1 DYNC1LI2 HSPA12A CCL16 RYR2 GAD1 ERC1 COMMD9 SND1 UTRN GET3 ACAT2 SOD2 GMFB G3BP2 ACACA PLA2G6 UBQLN2 FASN VIM BCAS1 SGIP1 CHD7 RPTOR RHOT1 ABI2 ATP6V1G2 UQCR10 OLFML3 PEA15 XXYLT1 PURA DHRS7B MAPRE2 ANXA6 CLYBL SPTBN1 VPS33A SLC4A1 CD81 KIF1B NCEH1 RPS21 RALB TTC3 ABHD16A IARS2 SET L1CAM TIAL1 WASHC4 PLD3 FLNA SNRPA MYH2 FGB ACOT13 SLC12A5 HPCAL4 HBS1L PPFIA4 TF PABPC1 MAG SFXN3 TRIO PSMD7 FH CADM2 VDAC1 ARSB CNNM2 GLRX2 ACTN4 TIMM44 APOOL IFIH1 PNPLA6 SLC6A17 VAT1L YWHAQ ENO1 GLIPR2 FGA CRYM RPS15A FLOT1 ATL3 VPS13C CACNA2D1 ATP5PB TESC HSD17B11 GABRG2 ATP5PF SNX1 ADGRL1 PDIA4 SIRT5 MAGOH ATP2A2 CFAP36 SOD1 ICMT SLC25A4 LRRC47 ACTR3 EEF1E1 PDIA3 ANK3 FBN1 IQGAP1 SLC1A2 COPA SNAPIN CA7 SPTLC2 NDUFB6 COX5B TMEM120A TPM3 VCL MAOA KGD4 AP3D1 EMC3 SBSPON PLEC PIP4K2B TUBA8 RPL5 SAE1 DDX6 FRY GHDC MARCHF5 PPA2 ATP2B1 PMPCB MAPRE1 SF3B3 PPP2CA RPS5 ACADS PRDX3 ACTN1 PLCD4 RTCB TUBA1A PDLIM5 IQSEC3 PCBD2 HSPH1 ADAM23 IPO7 ACOX1 TIMM22 PRKCE DYNC1I2 MAOB MT-CO1 EGFLAM TMCC1 WASF3 TGM2 ACSL3 EPB41 CHAD RNH1 VPS50 MAPRE3 IDH3A SESTD1 EPC1 MT-ND4 TOR1AIP1 BAG5 SEPTIN9 CPNE6 DDO ATP1A1 CYB5A TFRC TMEM11 VWF KIF5C PSMA1 PFKL SRSF4 MYOF MGST1 LPCAT4 IGFBP7 ABI1 AP2B1 LZIC ATP2B4 NDUFS8 PDE8B GRIPAP1 TNR GDAP1 ARL6IP1 COQ4 HK1 TOMM40 ITGB5 CLTC CACNB4 SUCLA2 WDR82 KPNA6 RCN2 NDUFS3 ANK2 HSPD1 BRSK1 PRPS1 HAPLN1 ATP6V1C1 PCCA ITM2B WFS1 RLBP1 CHP1 EIF5A PFN1 COMT SYT7 OXSM SEPSECS GALNT2 CAMK2B POGLUT3 RPN2 FLOT2 SCARF2 ITM2C PGK1 HACL2 NDUFAF1 HECTD4 CSE1L CFL1 PHGDH PTPRS SBF1 IDH3B MOGS ZFYVE9 LAMA2 SEC22B TCIRG1 NCKAP1 ARVCF PLK4 DLD PGM1 DNAJC13 PRKAR1A LAMB2 RFK MYO1D VAPB OAT FARSA GPHN TFAM FSCN1 SRSF7 ACTB CNKSR2 HPCAL1 HSPA8 PRKCG CYC1 GNB1 TM9SF3 CLEC2L LGI3 CSNK2A1 GDA SDHA LDHD ATAD1 HIGD1A VPS52 ATP1B3 RHOG ACADVL SNX3 GNA13 ARPC2 FN3KRP PSMC4 AHCYL1 MYL6B MAP1B KIFAP3 PGBD5 SDHB POSTN RPL10A RPS19 NAXD TMEM120B PHF24 RPS17 P2RX7 TECR P3H1 WDR1 ACSS3 DCLK2 TUFM CYRIB DNAJA3 RPL10 SGSM2 MPP1 CIT CAMK1D KCND2 PGD CAMK4 TUBB3 DCLK1 RASA1 HEPACAM CCT2 VPS18 MAP1A ALB EEF2 NME1 PON2 CISD1 NDUFA13 EXOC2 ARF6 SIRT2 DOCK4 ARPC1A NRXN3 HSPG2 RAB1B RPS20 CLEC12A HNRNPD MAP4K4 ME2 CAPN5 ETF1 H2AC20 ARPC5L EPB41L2 ILF2 OPALIN HDGFL3 COL4A2 INA TFB1M PYGL MYH14 ATP5PO GNAI2 MANF MGLL GRID2 LMNB1 DCN CD38 HNRNPF NDUFAF7 ZMPSTE24 PRKACB NAP1L1 COL6A3 MTHFD1L MCCC1 PC MRPL21 EMC1 CSNK2A2 TXNRD2 AARSD1 WDR45 MCAT SCRN1 ATP1A4 PFKM ANXA5 RAB3GAP2 GSR LMNA FERMT2 MRPL40 UQCRQ ETFB ATP1B1 ADD3 COL14A1 ACTC1 SLC30A9 MIA3 LLGL1 IDH3G NDUFC2 ARMC10 SRPK2 GPRASP2 DCTN1 CLGN FARSB PEBP1 DIP2B SELENOI TMEM268 PRCP GPD1 TUBB4A PSMD3 VTA1 DNM2 NID1 GATM CBLN1 ARPC4 CALR SEMA7A SACS DNAJC11 HNRNPA2B1 CRYAB DDX19B FMNL2 ATL2 SPTAN1 RPN1 FIBP RAB14 RPS4X PIN1 IMMT PLCB4 ATAD3A AGAP2 PYGB UNC5B SRPX2 RTRAF SUPV3L1 NDUFS7 KNDC1 PMPCA FAXC NNT PPIC ISCU NDUFA2 SNAP25 GNAI1 ISOC2 TPD52 VPS45 MYBBP1A NDUFB11 NDRG1 ABR RPL6 NDUFV3 RUNDC3A ERP29 MRPL28 RAB11A TKT PHB1 GPX4 RPS8 KCTD12 UFL1 RAB1A STXBP3 INPP4A ACYP1 OAS1 GAS7 TPM4 RUFY3 UBA5 RDX PSMD4 FDXR PRKAR2A NIBAN2 RPL3 SSR3 RPH3A VCP ARL8B ACLY KIFBP NME2 RPL14 RAC1 MSN NCDN GLUD1 PRKRA HSPA5 D2HGDH FAM162A DDOST LARS1 EIF3M TSFM OGDHL RAN ERP44 SHOC2 NDUFV1 SAR1A DLAT DYNC1I1 AGAP3 PRXL2A COLEC12 CAND1 BCAT1 RPLP2 LSS IVD SBDS MT-ND1 ENTPD1 MINK1 YARS2 CTNNA1 SERPINF1 CDC42 AQP4 PRODH KCNK1 RAB35 HSP90AA1 TOMM70 ECHS1 DTD2 CNOT1 PADI2 ECHDC1 MADD CNDP2 TOMM6 CMPK2 APLP2 CLIC4 MRPL37 ERLIN2 CYP46A1 NDUFA10 EHD2 RTN3 CALB1 RAB6B DNM1 SCN2A CPLX2 NUDT18 GNAZ COX4I2 APEX1 MACROH2A2 H1-0 EPN2 DLST GABRA6 NDEL1 NAPB TOMM22 KRT222 ITPR1 SUCLG2 ESAM HNRNPA3 NDRG2 NEK7 ARL8A AP3S1 TRAF3 FECH TINAGL1 SPG7 BCAN L2HGDH GRM1 GNB2 OSBP COX7A2 ACAD9 NDUFS4 PPIB COX5A NBEA BCKDHB AMPH EIF5 DDAH1 COL12A1 SEPTIN8 COX6A1 SEPTIN4 CAD ATP6V0A1 UBE2N SRPRA SEPTIN10 PTN SFPQ FGG PACSIN2 SH3GLB2 GNB4 COPB1 WASHC5 PPIF CAPRIN1 NCAM1 EIF2S3 SDCBP EEF1B2 ABCB1 ATP5F1C THY1 HSP90AB1 ARHGEF7 CLDN11 PHB2 CHID1 SPARC PLP1 ODR4 PDE4D RPL17-C18orf32 EIF2S1 CSNK2B MTM1 STAT1 MACROH2A1 SYN2 KRT79 SNRPA1 CAVIN1 LGI1 OGN CTNNB1 NDUFB7 DHRS7 FGD4 DDB1 THNSL1 RPS28 SHISA4 TNIK DLG1 HADHA GRIA2 PPP2R2A GNG2 NEFL CAT MYH10 SPOCK2 APP SH3BGRL3 GOLGA7 NOVA2 AP3S2 ALDH1L2 JAK1 ITCH ACSF3 PCDH1 TTL MT-ND5 APOE CACYBP DLG4 CAPNS1 DNAH9 DAG1 NAP1L4 NDUFB8 SRCIN1 UBA52 CANX LAMA4 ACSF2 CAMK2A PRPH YWHAZ TMEM266 RCC2 PPA1 DBT GDPD1 ELN ENOPH1 POFUT1 PPP1R14A PICALM PPP1R1B BIN1 PCNT COL4A6 TRIM2 TWF1 ABAT MYL1 DDX39B ABHD10 DARS2 DBI PYGM XPO5 AKTIP SRSF3 HSP90B1 ACADSB YWHAG ARRB1 MARCKSL1 SYT1 NDUFB10 MBP SDR39U1 SLC25A20 RPS11 TST VAC14 LMAN2 ALDH6A1 PSMD1 MRPL24 SPR HNRNPU LSAMP DNAJA4 MYL12A ABHD6 MRPS5 DARS1 SUN2 RAB7A TSPAN15 LYRM4 HNRNPUL2 NDUFS1 KIF3B PRPF8 SNRPD1 SRP54 PACSIN1 SACM1L UQCRC2 NAPA GLS PLCB1 AGPAT1 BRSK2 CALM3 MVB12B EPS15L1 OGDH RAB2A HUWE1 SH3GL2 TLN2 DHODH DYNLRB1 DNAL1 GARS1 EPHX1 SLC25A11 ASAP1 FMOD SLC25A6 RPS13 PBXIP1 AGPS HNRNPR CTNND1 COQ5 KIF21A USP5 SUCLG1 H2AC21 LYPLA2 YARS1 LRPPRC GFAP SEC23A COL1A1 NAALAD2 HIBADH STOML2 CNRIP1 GDAP1L1 BRI3BP DNAJC19 MRPL54 TUBB1 GLRX3 SERINC4 OPCML MAL2 OTOG MT-CO2 CAPZA2 ATP6V1F ARFGEF3 ATP5PD DPYSL2 MCU DUSP15 ATP5MG COPG2 FARS2 NDUFA12 SSR4 CGNL1 NFS1 RPS2 PPP1CB PTGES3 H2AZ2 DCAKD DCXR SH3GL3 ME3 DOCK3 ESYT1 DSTN FARP1 UGP2 P4HB CYFIP2 MAPK10 ACSL1 EXOC6B UCHL1 CALU TCP1 PALM2AKAP2 NELL2 SEPTIN7 GABBR1 ALDH4A1 SEC14L2 MOG PPIL3 ETFA PDK3 HMGCL HADH GABRB2 CDS2 NEFH AP2A2 RPS3 VPS8 PPP6C RPS6KA5 NDRG3 PARK7 ITSN1 MX1 ACTG1 MBD1 CRK RHOA SRPRB TUBA4A NDUFV2 MRPL47 COL5A2 WDR7 DRG2 PLCG1 MYADM CRYZ CAMK1 SLC25A13 MTURN NDUFS5 TMEM145 RACK1 GGT5 GANAB CAP1 BICD2 CD47 H3-3A ILF3 PSMC5 ACTN2 ACO2 ACTR1A PDK2 DYNC1LI1 RAP2A AP2M1 PIGU TIMCC PARP1 SERPINH1 AGK ATL1 HNRNPK NIPSNAP2 SLC12A2 HNRNPA0 SPTA1 EXOC4 SLC25A22 PTRH2 TGFBI RPS12 ACSL6 ESR2 DAAM2 LANCL1 NEDD8 ATP2B3 CPT1A CORO2B PRDX2 MRPL35 CAMK2G DDX1 ETHE1 CA8 B4GAT1 HNRNPA1 OSTC MRPL4 PCMT1 RPS6 COL6A2 FKBP1A PDXK ABCD3 ATP6V0D1 FBXO11 RAP1GDS1 PA2G4 GSK3B LGALS1 GAK ALDH1A1 PDHX RETSAT KRAS MYO1B KCNAB2 PSMA4 CLINT1 RTN4 UBE2I HADHB CCDC136 H1-3 WDR37 PTGES2 ARF1 FNBP1 FBXO41 AGO1 NSDHL HSD17B4 VDAC2 DNAJB4 EPB41L3 TUBA1B ESD CHCHD6 PKM AMH NCKIPSD DNM3 LAMA1 AP1G1 CNPY2 TMED9 MTX2 CADPS2 MAP1LC3A RPL8 YWHAH CEND1 SKP1 NDUFS6 RPS3A ECH1 MTCH2 FXYD6 OGT ABHD12 NDUFB4 COX4I1 VAMP1 SLC4A4 ALDOC CNTNAP1 ENO2 TUBB CAPZB ITGB1 S100A1 TMX3 HSPB1 PDIA6 PMP2 CTNNA2 BPHL RPSA GRPEL1 CRMP1 CKAP5 MRPS27 LUM POLR2I ERMN GCN1 ABHD3 ANP32A COL6A1 ECM2 SRPX FASTKD4 ASAP2 SPCS2 GCSH AHNAK GOT2 BAIAP2 STT3A SEPTIN11 CAMK2D TPM2 STXBP6 NIPSNAP1 S100A16 TIAM1 ARHGDIA SF3B1 RGS6 HBB GRHPR LNPK ZER1 HACD3 CDK5 MFN2 SVIL PDPR GSTK1 ECHDC3 UQCRFS1 TRIM3 GSK3A GSPT1 MGST3 NEFM VCPIP1 GNAS TUBB4B UBASH3B IQSEC1 SYT12 LIPT2 EMC2 GBA1 NDUFB5 HSPB6 BTBD17 MMUT MRPS14 LETM1 ATP1A3 FUNDC1 NANS MDH1 COL5A1 LDHA RAP1GAP SORBS2 HPRT1 RPL15 C1QBP AHSG S100A11 FN1 DPYSL5 CFL2 PURB HARS1 GAPDH NDE1 ABCB8 MYO6 LANCL2 PDCD6IP SPAST MDGA2 CKM SPACA9 NDUFB9 CS DST RPL35 MRPL2 HNRNPM AUH ALDH3B1 CLU LYPLAL1 GABRB3 H3C6 ENPP6 ATP6V1B2 CCT6A AGPAT3 EIF3F RASGRP2 MYO1C COPS2 OXCT1 NUCLEOLIN STX7 MYL6 APMAP GALK1 AKAP9 SELENOF CBLN3 TOM1L2 TOLLIP CDC42EP1 MTOR GSTZ1 RGS7 AGL HOMER2 PCBP1 ATXN10 NUDT16 GPSM1 ALDH18A1 SFXN5 AIMP1 SCARB2 RPL18 RPL30 MTHFD1 SARS1 EMC8 VBP1 PCCB STIP1 MPP2 CTNND2 LONP1 PKP4 SLC1A3 ACAP2 EZR DNAJB11 ACAT1 TJP1 VAT1 PRELP RPL13 ITGA6 HSPE1 SLC27A1 VSNL1 UBE2D2 AIFM1 DHX30 ARRB2 EHD1 ATP5ME CCT7 ACAA2 NFIX CNP INPP5A AUP1 KRT75 ASPH TMED10 PI4KA NID2 PSIP1 RPL11 NTPCR HTT NDUFA6 ATP6V1A CYCS CKAP4 GLRX5 CORO1C MYO5A GRIN1 HMGB1 PSMD5 MVP ASTN1 PDLIM4 HSPA1B ALG2 CARS2 EIF4A2 ATP6V1H MYH11 ANXA2 LMNB2 RTCA ITGA7 GLTP TRAP1 DNAJB2 SPP1 ANP32E MYO1E RPA1 AP1M1 AGRN SYN1 COL1A2 NAGK QDPR PIGS GPD2 ZNF879 ADAM22 TNS1 CLTA NDUFA9 UBE3B TMEM91 SLC6A12 FAAH RHEB ADSS1 SH2B3 NDUFA5 CBR4 MT-ATP6 EXOC1 ANK1 RPLP0 SLC3A2
Column: 41467_2021_24775_MOESM8_ESM.xlsx-Total_protein_list-pBEM_Porcine_B_Cerebellum_1

Genes (1366): ATP2B4 FGD4 SNX6 PIGS COPB1 SEPTIN4 SEPTIN9 EPB41L3 H3C6 GYS1 PPA2 YWHAH CISD2 GNAZ SPTBN2 MYO1B ACTN1 IQSEC1 CACNB4 TUBB4A NEFL LAP3 KIFBP PON2 TARS1 SARS1 FARSB ALDH5A1 ATP2A3 EHD2 PTGES2 DYSF ACSS3 GABRG2 SNX3 ATP6V1E1 KRT79 MVP SND1 SYNJ1 TUBB NFASC KIF2A VDAC2 FDXR FNBP1 TMEM35A LARS1 ARPC1A GNAQ MTCH2 VSNL1 CRYAB GPSM1 GALNT2 PYGM NID1 DNM2 PCCB CSNK2A1 VDAC3 ETFA DCLK1 ATP5F1D GNA13 EPB41 ATP1A3 RASGRP2 NDUFS4 PEBP1 ALG2 DDX39B NMT1 DCN VIM MRPL4 TINAGL1 SLC10A3 PGK1 SERPINF1 GNA11 ERC1 CPT1A MAPRE2 MT-CO2 ARPC4 EEF1A2 HYAL2 EIF5 SLC27A1 TIAL1 SFPQ HSPB1 CYCS PARK7 SAE1 CAMSAP2 SLC3A2 STX1A HNRNPU ACTG1 B4GAT1 THY1 IMMT BRSK2 G3BP2 ACADSB COQ5 KCTD12 CIT NAPA CTNNB1 LAMB1 SPTBN1 CALM3 MYH10 PNPLA6 FARSA GAPDH OLFM1 RPL10 TGM2 INPP4A MGST1 UGP2 PSMA7 NDRG3 GBA1 GSTP1 NDUFA9 SNAP91 BPHL D2HGDH MYH11 ABI2 SLC1A3 KIF21A TUBB3 MTDH EIF2S1 VPS33A H3-3A PLA2G6 PSMD7 PSMC4 HADHA HOMER2 HSPA1B AK4 OPALIN TM9SF3 SYT1 SRPX2 TFAM NCEH1 OLA1 ZNF879 SCARB2 SORD GCN1 SESTD1 DIP2B VAMP1 SEC14L2 KCNK1 NBEA PTN CAMK2B APLP2 PDIA3 ACTR1A TPM3 ATP1B1 MYL1 CAT EGFLAM ISOC2 TUBA3E CNP SYNGAP1 ASTN2 MTURN LANCL1 MT-ND5 IGSF8 SLC25A25 FBXO2 PGRMC1 IDH2 AP3B2 SCN2A ADAM22 SLC25A12 PIP4K2B RPL15 NDUFA5 CAMK2G KRAS IGFBP7 AARSD1 ACACA ARRB1 MBD1 MAPRE1 TST RPS28 COL4A6 TOMM40 TMEM145 GSTZ1 COLEC12 GNB2 G6PD GSN RPS3 MGST3 ESR2 SPTA1 TIAM1 VPS18 KCNA2 CRK SSR3 LMAN2 EMC8 PURB SYT7 OSTC SLC26A11 VAPB ACLY COX5A ATP5F1C ANP32A ATP6V1G2 RPN1 DDAH1 SMC3 NDUFS6 ARFGEF3 NCKAP1 ACOT7 CLU TMEM120A SUB1 TCP1 TPPP3 ATP1B3 ANK2 HDGFL3 GPI STAT3 HTT LGI1 COL5A1 PCNT RPSA SLC4A4 MANF BIN1 PURA HSPA8 NPM1 UQCRFS1 ABHD6 SURF4 RTCB ITGB1 COL4A5 GAK PPP2CA PLCG1 SLC25A3 SAR1A AP3S1 EMC1 IARS2 PDLIM4 NCKIPSD NAPB HYOU1 ATP6V1A FGG COL6A2 PCCA PFKP TUBB1 FRY ARHGEF2 STX16 GLUL CHCHD6 CBLN3 LMNB2 CCT4 PPP3CA LNPK ECH1 SLC25A13 CKM COX7C IDH3G PRKACB IPO9 CCT3 RPL17-C18orf32 NSDHL ARHGDIA COX7A2 SPTBN4 KRT10 HNRNPF CAPRIN1 PCBD2 EHD3 TLN1 GABRB3 ATP1A1 TOLLIP ARMCX1 RPL8 PDK3 RPS6KA1 RAB18 ERLIN2 EHBP1 SORBS2 FLOT2 PLCB1 NDUFA12 ABR YWHAZ MYL6 DYNC1LI1 UBA52 CORO1C EEF2 RPS17 SV2A ATP6V1C1 ATP5MG GNG2 ATP6V1H EHD1 STT3A S100A10 GRM1 PPFIA4 AP3D1 NCAM2 SLC12A2 CLEC12A H2AZ2 ATP1A4 ACTB GLUD1 DNAJB11 EXOC6B GPX4 ABI1 MADD COPS3 SH3GLB2 H1-3 ARFGAP2 ATP2B3 MYO1D CCDC136 NOSTRIN TPM1 CHAD ERP29 ATP5ME DDB1 ATP1B2 TTL CNKSR2 TJP1 MAG ANLN RPLP2 OPCML RAB10 MDH1 COPG2 COPA RPL6 ATP5F1B SEC63 BCAS1 INPP5A DNAH9 KRT75 OGDH ATL3 ATP5MK TOR1AIP1 MYADM NME2 LMNA ATXN10 LANCL2 WDR37 TIMM44 RFK PPP1R1B MYH9 GNB1 CS BTBD17 GLTP PDHB DARS2 CCT6A ATP5PB DNAJC6 VAT1 DNAJA3 CNTN1 STX1B HSP90B1 PCLO BAG5 HSD17B10 HSPG2 GLG1 OMG ACSL6 TMED5 RETSAT CAMK2D ODR4 CACNA2D1 ALDH7A1 IPO7 CLPX EIF2S3 ACAP2 RPL7A TPI1 NDUFS1 AUH MRPL50 MINK1 MRPL21 NUP155 KIF5B NRXN3 COL6A6 SCCPDH PHGDH DPYSL5 CHP1 CALU EEF1A1 CDK5 PLEC DRG2 SFXN5 GDI1 PHB1 PIN1 TRIM59 YWHAQ TUBB4B WFS1 HIBADH PABPC1 SQOR HMGCL NDUFB3 RAB7A PGAM1 ESAM ENO2 NCDN DOCK9 NDUFB8 DNM1 AARS2 LAMA4 EMC3 MTAP HNRNPUL2 MRPL54 CFAP36 PRPF8 AP3S2 SLC2A3 DBI GMFB RPL5 OGDHL SH2B3 HPRT1 DNAJB2 NAXD PRDX2 RPLP0 AGK MCU ECHDC1 ESYT2 MYH2 FUS ACSF2 TOMM6 TUBA4A BCS1L KIFAP3 ITCH DNAJC13 COMT EPHA4 MPP2 UTRN ATP6V0A1 ARMC10 SLC6A12 PPIL3 BGN CSNK2B PHB2 FN3KRP AMH GRPEL1 THNSL1 RPL13 NDUFA13 CGNL1 PI4KA COL14A1 LMNB1 GHDC FLNA FGB TIMM50 FAABTP GFAP VDAC1 ACTN2 DYNC1I1 CTNNA2 PICALM VPS35 HSPA5 UBA5 ASPN S100A16 PRKAR1A PRKCE VPS4B IGBP1 RPH3A GCDH MOG PLK4 STK39 ME3 WASHC5 VCP ACADS EXOC1 OAS1 MIA3 RHEB PDHA1 CAMK2A DTD2 TPD52 UGGT1 HSD17B12 DLG4 PFKM RACK1 CFL1 NANS HDGF HNRNPH1 FBP1 AGRN MTX3 PPIA MRPL28 PREB CFL2 CADPS HSD17B4 IKBKB TNS1 ARL6IP5 CREBBP NDUFB9 DLST MYOF APEX1 NDE1 NOVA2 AP2A1 HPCAL1 NAALAD2 KYAT3 ALDH3A2 RPL12 NDUFA6 EPN2 MYL12A RPL19 CLIC4 LGI3 UQCRC1 SEPHS1 HUWE1 HSPA12B LIPT2 TFB1M VWA1 RPS20 PIP4K2A SHISA4 DAG1 GSR ACTC1 MTARC2 STXBP1 FERMT2 RPS5 ANP32E TARS2 PLD3 MACF1 IVD DAO HNRNPD CALB1 TPM4 MARK2 HIGD1A SRCIN1 ACSL3 LRPPRC TIMM22 CRYZ SF3B1 ACTN4 AMPH MRPL12 PRDX5 HNRNPR ALDH18A1 MAL2 AK3 ECM2 TPM2 OLFML3 MSN TMSB4X RPL30 EPHX1 NOVA1 EPB41L2 CORO2B SVIL NEFH EIF4A3 LRRC59 SYN2 APP TCIRG1 COL12A1 H2AX NDUFV3 HAPLN1 COL4A2 MYL9 CCT7 GRIPAP1 PSMD12 POFUT1 TGFBI CHD7 MDH2 PDK2 PABPC4 RPL3 CLTC NDUFB7 GMPS LPCAT4 GATM PTPRZ1 GABBR1 ICMT AUP1 BTBD1 TUFM ACADVL ETFB H2AC21 IQGAP1 SNAP25 COL1A2 STXBP3 ATP9A SRPX INA ATP2B1 NDEL1 ARPC2 RPS15A HNRNPA3 PRELP PKM RPL27A DHX30 ARL8B NME1 H1-0 GSK3B EMC2 SBSPON EPS15L1 NAP1L4 ELN RLBP1 CAPN5 SLC1A2 TMEM43 TUBA1A NDUFS3 CD81 VCAN ALDOC MYO5A HSP90AA1 CADM2 RPS11 WDR48 HSP90AB1 GOT2 RHOB AKTIP SHOC2 AGPAT1 ANXA2 SCRN1 DDX1 CD59 RPL11 SPG7 SGPL1 GAD1 GLRX3 ILF3 RPL4 SOD2 FGA MAP1B ABCB1 SDCBP HMGB1 DYNC1LI2 TDRKH DHODH ALDH6A1 DDOST BANF1 DDX17 WASF1 ASPH FBXO11 ATL1 DNAJC11 DYNC1I2 HOMER1 MESD PADI2 CNTNAP1 CLDN11 ATP6V1B2 NDUFV2 UEVLD ACTR3 PSMC5 SPCS2 NDUFAF7 ATP2B2 CRMP1 BAIAP2 NDUFB10 AP3M1 RAB14 CAPZA2 HACL2 NDUFS5 NIPSNAP1 YWHAG SLC25A6 GRID2 PPA1 MAOB LDHA SLC25A22 C1QB PLP1 RAB3A SEPTIN2 AP2A2 TOP1 GOLGB1 MCCC1 RHOT1 FSCN1 ATP5F1A ACAA1 SBF1 AGO1 ARRB2 SH3GL2 POSTN DPYSL2 ACADL SRSF3 RAB2A TRIM46 FSD1L ARL8A PLCB4 PPIC GABRA6 RPL18 FASN CBR4 FLOT1 MAPK1 SNRPA1 PGD CD9 CKB PHYHIP MAOA UBE2D2 UBE2V1 VPS25 SLC12A5 SUCLA2 CKAP5 ABCB7 NNT GNB4 PFKL HK1 ARF1 AP1M1 ANPEP ATAD1 ACO2 RPS12 PACSIN1 GDI2 MAP1A LSS UCHL5 PACSIN2 ECHDC3 ACAD9 UQCRC2 MTX2 HSPA12A MYO1E ITGA6 SF3B3 RTRAF CYB5R1 MAP4K4 MAPRE3 SPACA9 VAMP2 DLAT MYH14 ENPP6 HADH RTN4 UBA1 CKAP4 PRPS1 HADHB TLN2 CAMKK2 FAT2 OSBPL8 LZTS3 NDUFV1 H2AC20 CRAT RPS7 BSG FARS2 SPARC ABCD3 DHDH IER3IP1 CNDP2 PSMD5 POLR2I RPS21 CAPN2 ADD1 FAM162A PRODH CLYBL DMD NSF ATP5PD HSD17B11 SLC25A20 RGS6 ME2 ATP6V1F CANX MMUT PRXL2A FKBP1A FH ACSF3 RAB22A TESC GPD2 FASTKD4 NIBAN2 CA8 DDX6 PARP1 FN1 CAMK1D SLC1A6 LAMB2 CACYBP PRDX3 SRSF7 NAGK SRSF2 ALB FBXO41 CNNM1 MICOS13 PPIF RAB35 CA4 WDR1 NUDT18 C1QBP SRSF1 GSTK1 MRAS TMCC2 OPA1 PDLIM5 TMEM120B XPO5 NDUFB4 EEF1E1 UQCRQ ANXA6 LONP1 MTM1 NEFM SUN2 AP1G1 OXCT1 COL6A1 CTNND2 ERC2 OGN SELENOI GAS7 USP5 SCOC CKMT1A ATP6V0D1 UCHL1 DNM3 KPNB1 YARS1 TKT UFL1 YWHAB SLC4A1 TRIM2 ALDOA IFT122 CAPN10 LDHB PYGL CPE GDAP1 FAAH ANXA5 NELL2 SEC23A TTC3 LUM ANK3 KCNAB2 SELENBP1 MACROH2A1 CCT5 TF FECH ALDH1A1 RPS3A HNRNPC LYPLA2 ARHGEF7 NUDT16 CYB5A RAB1B SPTAN1 DHRS7B AIMP1 CPM ARSB PLCD3 MACROH2A2 CMPK2 TMED10 NGEF SNX1 SLC25A4 SDHA AP1B1 PA2G4 AHCYL1 MPC2 RAB3C ATP5PO CYB5R3 SET RCC2 NDUFA2 GATD3 GDA RUNDC3A ATP2A2 CTSD GRIA2 NUCLEOLIN ARHGAP44 CORO1B UNC5B NDUFS8 TMOD2 GNAS FUNDC1 NDUFA10 PPP2R5D ERP44 SYT12 TNIK FARP1 LMF2 POGLUT3 SNRPD1 TPPP LAMA2 RPS4X CISD1 MARCKSL1 CBLN1 SH3BGRL3 NDUFS2 SPP1 RAB6B SKP1 TRAF3 SFXN3 LAMC1 PTRH2 AKAP9 MBP GOT1 RPS6 CSE1L GANAB GDAP1L1 RAB3GAP2 DIP2C P4HB DLD COL5A2 COPS2 HEPACAM UQCR10 DHRS7 CCL16 SUCLG2 PRKCG SPTLC2 RASA1 DYNC1H1 ABAT PSMA4 EIF5A SSR4 NDRG2 HNRNPA1 MAP2K3 PGBD5 ALDH1L2 CYRIB PPP1CC GOLGA3 PMPCA CLINT1 ATAD3A ACYP1 SMCHD1 ENO1 VAPA MAP4 MRPL49 RPN2 NDRG1 LETM1 COX5B ILK ETF1 CYFIP2 SYT2 ANK1 HSPD1 DSTN SEZ6L PMP2 KLC2 CHID1 MT-ND4 PAM ECHS1 CAPZB DOCK4 COL6A3 BCAN GNAO1 SLC30A9 KIF5C SCARF2 TOMM70 RPL35 RHOG ADSS1 DBT NFIX HNRNPK AHSA1 NDUFB6 PRKCSH RPS6KA5 KDM4B TXNRD2 S100A1 SEPTIN11 CAP2 RCN2 CYC1 S100A14 PDIA6 COL1A1 WASHC4 HNRNPA2B1 ADD3 TNPO3 SIRT2 SYNCRIP EIF4A2 ELMO2 EXOC8 UBASH3B TECR MRPS7 CAMK4 RPL10A RPL18A PSMD4 SNAPIN PTBP1 AIP HDHD2 CD38 GSK3A TP53INP2 TUBA1B COX4I1 GRM2 SLC6A17 PTPN11 CDH2 COL4A1 ACAT1 SPTB LAMA1 ABHD10 BRSK1 IFIH1 CNPY2 ATP5PF CAND1 PGM1 CAMLG AFDN CRTAC1 ILF2 SNRNP200 MYO1C AGAP2 CTNNA3 CDC42 QDPR NCAM1 SFXN1 H4C7 PDCD6IP THEM6 EEF1B2 UBE2L3 RDX MAGOH PALM2AKAP2 SEPTIN8 HARS1 PTGES3 UPF1 ASAP1 PPP1R9B DNAL1 FXYD6 SAMM50 SRPK2 TAOK1 EXOC3 OCLN TRIO ASAP2 ARPC5L LINGO1 SH3GL3 SBDS NEDD8 WDR45 UBE3B IDH3A AQP4 SLC25A11 SERPINH1 SPR ZFYVE9 VWF AP2M1 SURF1 CD47 NID2 PPIB PSMD6 CTNNA1 CNTN2 PPP6C PRPH ITPR1 APOE PYGB ABCB10 CDC42EP1 AP2B1 ERMP1 CCT2 SEC22B MYBBP1A CAP1 ITGA1 VPS50 PRKRA HPCAL4 PTPA AGAP3 SUCLG1 CSDE1 STOM IDH3B NDUFB11 SEPTIN7 HIGD1B OAT PPP1CB AHNAK BCAT1 PDCD6 CAMK1 DARS1 PCMT1 MACROD1 NDUFC2 TMED9 ACOT4 AHSG RAP1GAP DNAJC19 DCTN1 ABCE1 APMAP STOML2 MRPL2 SGSM2 DNAJA1 GSPT1 FBN1 MRPL40 CAVIN1 DHX9 ROCK2 PC TNR EPB41L1 STAT1 NAP1L1 SEPSECS SYN1 ARVCF MOGS CUL1 MARK3 VAT1L PCBP2 LAMC3 SLC25A5 ADH5 PCBP1 ZER1 HSPA9 VPS45 DUSP15 ABCB8 PRCP NDUFA8 RPA1 PKP4 HSPE1 SLC1A4 MICAL3 GET3 DYNLL2 CNRIP1 RAP1GDS1 CSRP1 RPS2 CALR PPP2R1A VTA1 VPS53 H3C14 PBXIP1 AIFM1 HBB OSBP ETFDH WDR82 CSNK2A2
Column: 41467_2021_24775_MOESM8_ESM.xlsx-Total_protein_list-pBEM_Porcine_B_Cerebellum_2

Paper: PMC8342542 (part 6 of 6)
